Paper: PMC7566567 (part 1 of 2)
Source: Rummagene, which extracts columns of genes from supplementary tables. Genes are given as human symbols even where the study used another organism, and not in the table's order.

Column: supp_075309.120_Supplementary_Table_4_miR_loci_annotation.xlsx-hosted_miRNAs-MIRHG_name
Caption: Supplemental Material
Genes (825): AATF, ABCA6, ABCC10, ABCF1, ABLIM2, ABR, ACAP3, ACBD6, ACMSD, ACSS3, ADAMTSL1, ADAMTSL4, ADCY6, ADCY7, ADGRB2, AEBP1, AFTPH, AGPAT1, AGPAT5, AIP, AKAP13, AKT2, ALDH2, AMBRA1, AMH, AMOT, AMOTL2, ANAPC1, ANK1, ANK2, ANKH, ANKRD28, ANKRD30B, ANKRD30BL, ANKRD54, ANP32A, ANTXR1, AOPEP, AP1B1, AP1S1, AP2A1, APOLD1, ARB2A, ARF1, ARFGAP1, ARHGAP10, ARHGAP24, ARHGAP6, ARHGEF11, ARHGEF2, ARHGEF9, ARID4B, ARIH1, ARL10, ARL15, ARMC9, ARNT2, ARPP21, ARRB1, ASB2, ASH1L, ASTN1, ATAD2, ATF2, ATF5, ATG2A, ATG4D, ATP10A, ATP11C, ATP2B2, ATP5MK, ATP6V0A1, ATXN10, B3GNT2, B9D1, BAALC, BABAM2, BBC3, BCAS1, BCL2L14, BCL3, BCL7C, BECN1, BID, BIRC6, BIRC7, BMP2K, BOP1, C17orf100, C3orf52, C4orf50, CACHD1, CACNG8, CADM2, CALCR, CALR, CAMK1D, CAMSAP3, CAMTA2, CAPN15, CASC3, CBX5, CCAR1, CCDC186, CCDC40, CCDC61, CCDC92B, CCNF, CCNYL1, CD22, CD58, CDC16, CDC20B, CDC37, CDC5L, CDC73, CDH13, CDH23, CDK4, CDK9, CELSR3, CERS6, CFAP43, CFAP45, CHLSN, CHM, CHPF2, CHRDL2, CHRM2, CHST11, CIT, CKAP5, CKS1B, CKS2, CLCN5, CLMB, CLU, CLUH, CLYBL, CMIP, CNNM4, COL17A1, COL18A1, COL27A1, COL3A1, COL4A2, COL5A2, COL7A1, COLQ, COMT, COPG1, COPZ2, COX7C, COXFA4L3, CPE, CPNE4, CPSF1, CREB3, CRYGN, CRYL1, CSF2RA, CTBP2, CTDSP1, CTDSP2, CTDSPL, CTIF, CTNNA3, CTPS2, CUL2, CUL4A, CUX2, CYLD, CYP19A1, CYRIB, DALRD3, DAPK3, DBNL, DCAF6, DCC, DDR1, DDX5, DDX52, DDX54, DENND1A, DENND4A, DGAT1, DGCR8, DGKZ, DHRS3, DHX15, DHX30, DICER1, DIP2C, DIS3L2, DLG1, DMD, DMXL1, DNAJC5, DNM2, DNM3, DNMT3A, DOCK10, DOCK2, DOCK5, DPCD, DPH6, DPY19L1, DRD2, DSCAM, DTL, DVL1, DYM, DYRK1B, EBF3, EBNA1BP2, ECHS1, ECM2, EDA, EED, EGFL6, EGFL7, EHHADH, EHMT1, EIF3C, EIF3CL, EIF4A2, EIF4G3, EIF4H, ELMO1, ELOVL1, EML2, ENDOV, ENO1, EP300, EPCAM, EPHB2, ERBB2, ERBB4, ERC2, ERI1, ESR2, ESRP2, EVL, EXOC4, EXOC7, EXOSC4, EYA2, EZH1, F13A1, F8, FADS1, FADS3, FAM114A1, FAM120B, FAM184A, FAM50A, FAM89A, FARP1, FARP2, FASTKD2, FAT2, FBRSL1, FBXL18, FBXL7, FBXW7, FGF13, FGF14, FHIT, FILIP1L, FKBP5, FMO3, FOCAD, FOXP2, FOXP4, FRMD4A, FSTL1, FSTL4, FUBP3, FUT8, FZD8, GAB1, GABRA3, GABRE, GALNT1, GALNT10, GALNT17, GALNT7, GAN, GATAD2A, GCH1, GCN1, GDF15, GDF5, GFI1B, GIPR, GNAI2, GNAI3, GNAO1, GNGT1, GOLGA8A, GOLGA8B, GPC1, GPR108, GPR75-ASB3, GPRC5A, GRID1, GRK5, GRM8, GTF2F1, GTF3C5, GULP1, H3-3B, HBS1L, HDAC4, HECTD4, HGS, HLA-B, HMGA1, HNF4A, HNRNPA3, HNRNPK, HOXB7, HOXD1, HOXD3, HPS1, HPSE2, HS3ST3A1, HS6ST3, HSF2BP, HSP90B1, HTR2C, HUWE1, IARS1, IGF1R, IGF2BP2, IGSF9B, IHH, IK, IKBKE, IL18RAP, IL1RAPL1, IMMT, INTS11, IPO9, IQCJ-SCHIP1, IRAK3, IRF8, ISOC1, ITCH, ITGAL, JAG1, JAG2, JMJD1C, KALRN, KANSL2, KAT2B, KCNIP4, KCNK1, KCNT2, KCTD1, KDM1A, KDM2B, KDM5C, KHSRP, KIAA0930, KIAA1217, KIF18B, KIF1B, KIFC3, KIRREL3, KLB, KLF7, KLHL25, KLHL3, KRT15, L2HGDH, L3MBTL4, LAMA5, LAMB3, LAPTM5, LARGE1, LASP1, LDLR, LDLRAD3, LDLRAD4, LEMD1, LFNG, LIFR, LILRB4, LIMA1, LIN7A, LMBRD2, LMNB2, LMTK1, LONRF1, LPCAT1, LPIN1, LPP, LRMDA, LRP1, LRP1B, LRRC69, LRWD1, LSAMP, LSP1, LYRM4, LYST, MAD1L1, MALL, MAP1B, MAP2K4, MAP7D2, MAPK10, MAPK8IP3, MARF1, MAST1, MCAM, MCM7, MCU, MEAF6, MED13L, MED24, MED25, MEGF6, MEGF8, MEIS2, MEST, METAP1, MGA, MGAT4B, MGAT5, MGRN1, MICAL2, MICAL3, MIIP, MISP3, MLLT3, MLLT6, MLPH, MPP7, MRC1, MRE11, MS4A4E, MTMR3, MTUS1, MUC5B, MXD4, MYH6, MYH7, MYH7B, MYH9, MYLIP, MYO1E, MYO5B, MYO5C, MYOM2, MZT2A, NAA25, NAALADL2, NADSYN1, NALF1, NANOS3, NAV1, NAV2, NCOR2, NDE1, NDRG2, NDUFA10, NDUFAF6, NDUFS8, NEFL, NELFA, NELFE, NETO1, NEURL1B, NFATC2, NFATC2IP, NFE2L2, NFYC, NGFR, NHS, NHSL1, NMNAT1, NOL6, NOMO2, NOP56, NOS1AP, NOTCH1, NOTCH3, NPC2, NR2F2, NRBP2, NRDC, NRXN1, NSMF, NSRP1, NTMT2, NUMA1, NUP210L, NVL, NXF1, ODF2L, OPLAH, OSBP, OSBP2, P4HA2, PABPC1, PACSIN3, PADI3, PANK1, PANK2, PANK3, PATJ, PAX5, PC, PCBD2, PCDH15, PCED1B, PCNX3, PDCD4, PDE2A, PDE4D, PDHX, PDIA5, PER1, PFDN6, PFKFB3, PFKFB4, PFKM, PHC2, PHF2, PHLDB1, PIAS3, PIEZO1, PIEZO2, PIGL, PIGT, PIM3, PINK1, PISD, PITPNC1, PITPNM2, PKD1, PLCD3, PLCG1, PLCL2, PLD3, PLEC, PLEKHA1, PLEKHJ1, PLEKHM1, PLPP1, PMP22, PNKD, POFUT1, POLG, POLM, POLR1F, POLR2F, POLR3F, POR, POU2F2, PPARGC1B, PPFIA1, PPP2R1A, PPP3CA, PPP6R1, PRDM16, PRIM2, PRKCA, PRKCB, PRKD2, PRKG1, PRMT1, PRRC2A, PSME2, PTBP1, PTK2, PTK2B, PTMA, PTOV1, PTPRJ, PTPRN, PTPRN2, PURB, PYROXD2, R3HDM1, RAB11FIP4, RAB3GAP2, RAB40B, RABL6, RAD21, RADX, RALGAPB, RALY, RANGAP1, RAPGEF2, RAPGEFL1, RASSF3, RBBP8, RBFOX1, RBM47, RBMS1, RBPMS2, RCL1, REXO1, RGS19, RGS22, RGS6, RIC8A, RIPK4, RIPOR3, RNF130, RNF170, RNF216, RNF220, RNF5, RNPEP, ROR2, RPL10A, RPL28, RPL8, RPS19, RPS6KA1, RPS6KA2, RPS6KA4, RTCA, RTN1, RTN4R, RUBCN, RUNX3, RUVBL2, RXRA, RYR2, SACK1H, SCARA5, SCD5, SCP2, SCRIB, SCUBE2, SDCCAG8, SEC24B, SEMA3B, SEMA3F, SEMA4G, SEMA5A, SEMA7A, SFRP1, SGCZ, SGIP1, SH2B2, SH3TC2, SHANK2, SHMT1, SHOC2, SHROOM3, SIDT1, SIPA1, SKA2, SKAP1, SLA, SLC12A3, SLC12A7, SLC12A8, SLC16A3, SLC25A13, SLC25A17, SLC25A21, SLC26A6, SLC35B2, SLC35F3, SLC35F5, SLC6A16, SLC7A5, SLIT2, SLIT3, SMC1A, SMC4, SNAPC5, SNCB, SND1, SNX8, SON, SORCS2, SOX6, SP4, SPACA6, SPAG16, SPINK8, SPTB, SPTBN5, SREBF1, SREBF2, SRSF2, SSH1, ST6GALNAC5, ST8SIA4, STIM1, STMN1, STRN3, STXBP5L, SUPT3H, SVIL, SYNGAP1, SYT1, SYT12, SYVN1, SZT2, TAF1D, TAF4, TAFA5, TANC1, TANGO2, TARS2, TATDN1, TBC1D17, TBC1D2, TCEANC2, TCIRG1, TECR, TECTB, TEDC2, TENM4, TESK1, TIAM2, TIGD1, TLE3, TLN1, TLN2, TMBIM1, TMCC3, TMEM132C, TMEM164, TMEM179B, TMEM181, TMEM187, TMEM232, TMEM245, TMEM258, TMEM39B, TMEM94, TMF1, TNFAIP6, TNFRSF13C, TNFRSF1B, TNIK, TNK2, TNKS, TNPO1, TNS1, TNS2, TOM1, TOMM40L, TONSL, TP63, TPCN1, TPCN2, TPM3, TPRA1, TPST2, TRAF2, TRAPPC14, TRAPPC4, TRIB2, TRIM11, TRIM25, TRIM28, TRIP6, TRMT2A, TRPC6, TRPM1, TRPM3, TRRAP, TTC21A, TTC27, TTF2, TUFM, UBA7, UBAC2, UBTF, UCK2, UCKL1, UGCG, UGT8, UHRF1, ULK3, UMPS, UNC119B, USP15, USP20, VGLL1, VMP1, VPS39, VTI1A, VWA5B2, VWA8, WDR1, WDR26, WDR44, WDR46, WDR82, WDR91, WIPI1, WLS, WNT9A, WWP2, XKR6, XXYLT1, YPEL2, YY1, ZBTB20, ZC3H12A, ZCRB1, ZDHHC14, ZFPM1, ZFR, ZNF107, ZNF141, ZNF385B, ZNF710, ZNF766, ZNRF2, ZRANB2, ZSCAN22, ZYX

Column: supp_075309.120_Supplementary_Table_6_DEG_MIR222HGkd.xlsx-Sheet1-gene_names
Caption: Supplemental Material
Genes (379): A2M, AASDHPPT, ABCB1, ABHD2, ABI3BP, ABL2, ABLIM3, ABTB3, ACKR3, ACTG2, ADAMTS1, ADAMTS19, ADAMTS5, ADAMTS8, ADAMTS9, ADARB1, ADGRG6, ADGRL3, ALAD, ALDH2, ALDH4A1, ALDH7A1, ALKAL1, AMIGO2, ANKRD26, ANKRD46, APOL6, AREG, ARRDC3, ARSB, ASAH1, ATOSA, ATP6V0E2, ATP6V1B2, B3GALNT2, BICD1, BMP5, BTN3A1, BTRC, BZW1, C1QTNF7, C1R, C1S, C2CD3, C4B, C7, CACHD1, CACNA2D1, CALCOCO1, CALR, CANX, CASP7, CBFB, CCDC117, CCL2, CCNG1, CD55, CDC14B, CDH13, CDV3, CEP192, CEP78, CHST15, CILP, CMTM3, COL12A1, COL14A1, COL4A5, CPE, CRHBP, CSGALNACT2, CSNK2A1, CTHRC1, CTSC, CTSO, CUL4B, CXCL12, CYP26B1, CYP2B6, CYTL1, DAPK2, DCAF16, DCN, DIO2, DNAJB9, DNAJC3, DNASE1, DOCK10, DPP4, E2F5, EAF1, ECM2, EDNRA, EDNRB, EFEMP1, EGFR, EGR1, ELL2, ENOX2, ENTPD5, EOGT, EPB41L5, ERAP1, EREG, ERMP1, EZH1, FAM107B, FAM131B, FAM167A, FBLN5, FBN2, FEZ2, FGF2, FGL2, FLRT2, FLRT3, FLT1, FNIP1, FOXF1, FOXP2, FRK, FRS2, FRZB, FSTL4, GALNT1, GALNT7, GJA1, GJB2, GLE1, GNG4, GPC4, GPC6, GPCPD1, GREM2, GRPEL1, GSE1, H2AZ2, H3-3B, HBD, HBEGF, HDIP1, HECA, HIPK3, HK2, HLA-B, HMG20A, HMGN1, HRH1, HSD17B6, HTT, HYOU1, IGDCC4, IGF1R, IL13RA2, IL24, IL33R, IMP3, INPP4B, INSIG1, ITGA1, ITGA10, ITGA4, ITGA6, JADE2, JAG1, JAM2, JUP, KBTBD7, KCNN2, KCTD9, KDM7A, KLF9, KLHL42, KLHL5, KMT2C, KPNA5, LCLAT1, LDAF1, LHFPL2, LIMD1, LMNTD1, LMO4, LMO7, LPGAT1, LUM, LUZP2, MAGI1, MAMDC2, MAMLD1, MAP3K8, MAP4K2, MAP4K5, MAPK8, MAST4, MATN2, MCAM, MDK, MEDAG, MEX3A, MGAT2, MIB1, MKX, MLLT11, MME, MMP16, MMRN2, MN1, MORC4, MOXD1, MTAP, MYO5A, N4BP2, NAP1L5, NCAM2, NDRG3, NEK7, NETO1, NFAT5, NID1, NME3, NOP53, NPR3, NRCAM, NRP1, NRP2, NT5C3B, ODC1, OLFML2A, OLFML3, OSBPL3, OSBPL7, OSTC, P3H2, PARP12, PCDH18, PCDHB5, PCMTD2, PCSK7, PDE7B, PDGFA, PDGFD, PGD, PHIP, PHTF2, PLPP1, PLPP3, PLXNA2, PMP22, POC1B, POFUT4, POLR2L, POU2F2, PRDM1, PRKAR2B, PRR16, PRRC1, PRSS12, PTGER2, PTGR3, PTN, PTPRE, PTPRJ, PUDP, RAB27B, RAB3A, RAP2B, RASSF2, RASSF5, RBBP6, RCL1, RDH10, RGCC, RGS18, RGS2, RNF103, RORA, RPS6KA3, S100A4, SCARB2, SCD5, SCG2, SCUBE3, SEMA6D, SERPINB7, SFRP1, SGCD, SGCE, SGMS2, SH3RF3, SHC3, SHC4, SIGLEC15, SIPA1L2, SIRT1, SLC11A2, SLC1A3, SLC2A3, SLC30A1, SLC39A14, SLC39A6, SLC4A3, SLC7A2, SLCO2A1, SLFN11, SLFN5, SLITRK6, SMARCC1, SMOC1, SMURF2, SNAI2, SNN, SPATA18, SPECC1, SPEN, SPRY1, SREK1IP1, SRPX, SRSF2, SSTR1, STARD8, STAT1, STC1, STEAP1B, STK17B, STK32B, SVEP1, SYT11, TAC3, TACR1, TAMALIN, TANC2, TAP2, TEK, TFDP2, TFPI, TFRC, TGFBR1, THAP2, TLK2, TM4SF1, TMEM45A, TMEM97, TMTC1, TNFAIP3, TNFSF15, TRIM16, TRPA1, TRPC4, TRUB1, TSC22D1, TSPAN13, TSPAN14, TTLL5, TUBA4A, TWSG1, TXNRD1, UACA, ULK1, USP1, UST, VCAM1, VDR, WARS1, WFDC1, WNK1, WNT2, WNT7B, YPEL3, ZBTB21, ZER1, ZFHX2, ZFHX3, ZNF331, ZNF580, ZNF609, ZNF611, ZNF672, ZNF699, ZNF844

Column: supp_075309.120_Supplementary_Table_6_DEG_MIR222HGkd.xlsx-Sheet1-genes
Caption: Supplemental Material
Genes (380): A2M, AASDHPPT, ABCB1, ABHD2, ABI3BP, ABL2, ABLIM3, ABTB3, ACKR3, ACTG2, ADAMTS1, ADAMTS19, ADAMTS5, ADAMTS8, ADAMTS9, ADARB1, ADGRG6, ADGRL3, ALAD, ALDH2, ALDH4A1, ALDH7A1, ALKAL1, AMIGO2, ANKRD26, ANKRD46, APOL6, AREG, ARRDC3, ARSB, ASAH1, ATOSA, ATP6V0E2, ATP6V1B2, B3GALNT2, BICD1, BMP5, BTN3A1, BTRC, BZW1, C1QTNF7, C1R, C1S, C2CD3, C4B, C7, CACHD1, CACNA2D1, CALCOCO1, CALR, CANX, CASP7, CBFB, CCDC117, CCL2, CCNG1, CD55, CDC14B, CDH13, CDV3, CEP192, CEP78, CHST15, CILP, CMTM3, COL12A1, COL14A1, COL4A5, CPE, CRHBP, CSGALNACT2, CSNK2A1, CTHRC1, CTSC, CTSO, CUL4B, CXCL12, CYP26B1, CYTL1, DAPK2, DCAF16, DCN, DIO2, DNAJB9, DNAJC3, DNASE1, DOCK10, DPP4, E2F5, EAF1, ECM2, EDNRA, EDNRB, EFEMP1, EGFR, EGR1, ELL2, ENOX2, ENTPD5, EOGT, EPB41L5, ERAP1, EREG, ERMP1, EZH1, FAM107B, FAM131B, FAM167A, FBLN5, FBN2, FEZ2, FGF2, FGL2, FLRT2, FLRT3, FLT1, FNIP1, FOXF1, FOXP2, FRK, FRS2, FRZB, FSTL4, GALNT1, GALNT7, GJA1, GJB2, GLE1, GNG4, GPC4, GPC6, GPCPD1, GREM2, GRPEL1, GSE1, H2AZ2, H3-3B, HBD, HBEGF, HDIP1, HECA, HIPK3, HK2, HLA-B, HMG20A, HMGN1, HRH1, HSD17B6, HTT, HYOU1, IGDCC4, IGF1R, IL13RA2, IL24, IL33R, IMP3, INPP4B, INSIG1, ITGA1, ITGA10, ITGA4, ITGA6, JADE2, JAG1, JAM2, JUP, KBTBD7, KCNN2, KCTD9, KDM7A, KLF9, KLHL42, KLHL5, KMT2C, KPNA5, LCLAT1, LDAF1, LHFPL2, LIMD1, LMNTD1, LMO4, LMO7, LPGAT1, LUM, LUZP2, MAGI1, MAMDC2, MAMLD1, MAP3K8, MAP4K2, MAP4K5, MAPK8, MARCHF8, MAST4, MATN2, MCAM, MDK, MEDAG, MEX3A, MGAT2, MIB1, MKX, MLLT11, MME, MMP16, MMRN2, MN1, MORC4, MOXD1, MTAP, MYO5A, N4BP2, NAP1L5, NCAM2, NDRG3, NEK7, NETO1, NFAT5, NID1, NME3, NOP53, NPR3, NRCAM, NRP1, NRP2, NT5C3B, ODC1, OLFML2A, OLFML3, OSBPL3, OSBPL7, OSTC, P3H2, PARP12, PCDH18, PCDHB5, PCMTD2, PCSK7, PDE7B, PDGFA, PDGFD, PGD, PHIP, PHTF2, PLPP1, PLPP3, PLXNA2, PMP22, POC1B, POFUT4, POLR2L, POU2F2, PRDM1, PRKAR2B, PRR16, PRRC1, PRSS12, PTGER2, PTGR3, PTN, PTPRE, PTPRJ, PUDP, RAB27B, RAB3A, RAP2B, RASSF2, RASSF5, RBBP6, RCL1, RDH10, RGCC, RGS18, RGS2, RNF103, RORA, RPS6KA3, S100A4, SCARB2, SCD5, SCG2, SCUBE3, SEMA6D, SEPTIN6, SERPINB7, SFRP1, SGCD, SGCE, SGMS2, SH3RF3, SHC3, SHC4, SIGLEC15, SIPA1L2, SIRT1, SLC11A2, SLC1A3, SLC2A3, SLC30A1, SLC39A14, SLC39A6, SLC4A3, SLC7A2, SLCO2A1, SLFN11, SLFN5, SLITRK6, SMARCC1, SMOC1, SMURF2, SNAI2, SNN, SPATA18, SPECC1, SPEN, SPRY1, SREK1IP1, SRPX, SRSF2, SSTR1, STARD8, STAT1, STC1, STEAP1B, STK17B, STK32B, SVEP1, SYT11, TAC3, TACR1, TAMALIN, TANC2, TAP2, TEK, TFDP2, TFPI, TFRC, TGFBR1, THAP2, TLK2, TM4SF1, TMEM45A, TMEM97, TMTC1, TNFAIP3, TNFSF15, TRIM16, TRPA1, TRPC4, TRUB1, TSC22D1, TSPAN13, TSPAN14, TTLL5, TUBA4A, TWSG1, TXNRD1, UACA, ULK1, USP1, UST, VCAM1, VDR, WARS1, WFDC1, WNK1, WNT2, WNT7B, YPEL3, ZBTB21, ZER1, ZFHX2, ZFHX3, ZNF331, ZNF580, ZNF609, ZNF611, ZNF672, ZNF699, ZNF844

Column: supp_075309.120_Supplementary_Table_7_MIR222HG_interacting_peptides.xlsx-Rep_1-Gene
Caption: Supplemental Material
Genes (13): ACTBL2, DDX3X, DDX5, HNRNPA3, HNRNPR, HNRNPU, ILF2, ILF3, PABPC1, RPL17, RPL22, RPS3, SYNCRIP

Column: supp_075309.120_Supplementary_Table_7_MIR222HG_interacting_peptides.xlsx-Rep_2-Gene
Caption: Supplemental Material
Genes (17): ACTBL2, ADARB1, DDX3X, DDX5, FUBP1, HNRNPA3, HNRNPR, HNRNPU, HNRNPUL2, ILF2, ILF3, LAT, PABPC1, RPL22, RPL27A, RPL3, SYNCRIP

Column: supp_075309.120_Supplementary_Table_7_MIR222HG_interacting_peptides.xlsx-Rep_3-Gene
Caption: Supplemental Material
Genes (18): ADARB1, DDX3X, DDX5, FUBP1, HNRNPA3, HNRNPR, HNRNPU, HNRNPUL2, ILF2, ILF3, LAT, PABPC1, RPL17, RPL22, RPL27A, RPL3, RPS3, SYNCRIP

Column: supp_075309.120_Supplementary_Table_5_MIRHG_annotation_and_DE-MIRHG.xlsx-Complete_annotation-MIRHG_id; supp_075309.120_Supplementary_Table_5_MIRHG_annotation_and_DE-MIRHG.xlsx-MIRs_per_MIRHG-MIRHG_gene_id
Caption: Supplemental Material
Genes (889): AATF, ABCA6, ABCC10, ABCF1, ABHD16A, ABLIM2, ABR, ACAP3, ACBD6, ACMSD, ACSS3, ADAMTSL1, ADAMTSL4, ADCY6, ADCY7, ADGRB2, AEBP1, AFTPH, AGPAT1, AGPAT5, AIP, AK1, AKAP13, AKT2, ALDH2, ALDH4A1, AMBRA1, AMH, AMOT, AMOTL2, ANAPC1, ANK1, ANK2, ANKH, ANKRD28, ANKRD30B, ANKRD30BL, ANKRD54, ANP32A, ANTXR1, AOPEP, AP1B1, AP1S1, AP2A1, AP3S2, APBB3, APOLD1, ARB2A, ARF1, ARFGAP1, ARHGAP10, ARHGAP24, ARHGAP6, ARHGEF11, ARHGEF2, ARHGEF9, ARID4B, ARIH1, ARL10, ARL15, ARL2, ARMC9, ARNT2, ARPIN-AP3S2, ARPP21, ARRB1, ASB2, ASH1L, ASTN1, ATAD2, ATF2, ATF5, ATG2A, ATG4D, ATP10A, ATP11C, ATP2B2, ATP5MK, ATP6V0A1, ATXN10, B3GNT2, B9D1, BAALC, BABAM2, BBC3, BCAS1, BCL2L14, BCL3, BCL7C, BECN1, BID, BIRC6, BIRC7, BMP2K, BOP1, C17orf100, C3orf52, C4orf50, CACHD1, CACNG8, CADM2, CALCR, CALR, CAMK1D, CAMSAP3, CAMTA2, CAPN15, CASC3, CBX5, CCAR1, CCDC186, CCDC40, CCDC61, CCNF, CCNYL1, CCPG1, CD22, CD58, CDC16, CDC20B, CDC37, CDC5L, CDC73, CDH13, CDH23, CDK4, CDK9, CELSR3, CERS6, CFAP43, CFAP44, CFAP45, CHCHD3, CHD2, CHLSN, CHM, CHPF2, CHRDL2, CHRM2, CHST11, CHURC1-FNTB, CIT, CKAP5, CKS1B, CKS2, CLCN5, CLDN11, CLMB, CLN8, CLU, CLUH, CLYBL, CMIP, CNNM4, COL17A1, COL18A1, COL27A1, COL3A1, COL4A2, COL5A2, COL7A1, COLQ, COMT, COPG1, COPZ1, COPZ2, COX7C, COXFA4L3, CPE, CPNE4, CPSF1, CREB3, CRYGN, CRYL1, CSF2RA, CTBP2, CTDSP1, CTDSP2, CTDSPL, CTIF, CTNNA3, CTPS2, CUL2, CUL4A, CUX2, CYLD, CYP19A1, CYRIB, DALRD3, DAPK3, DBNL, DCAF6, DCC, DDIT3, DDR1, DDX5, DDX52, DDX54, DENND1A, DENND4A, DGAT1, DGCR8, DGKZ, DHRS3, DHX15, DHX30, DICER1, DIP2C, DIS3L2, DKC1, DLG1, DMD, DMXL1, DNAJC5, DNM2, DNM3, DNMT3A, DOCK10, DOCK2, DOCK5, DPCD, DPH6, DPY19L1, DRD2, DSCAM, DTL, DVL1, DYM, DYRK1B, EBF3, EBNA1BP2, ECHS1, ECM2, EDA, EED, EEF1G, EGFL6, EGFL7, EHHADH, EHMT1, EIF3C, EIF3CL, EIF4A2, EIF4G3, EIF4H, ELMO1, ELOVL1, EML2, ENDOV, ENO1, EP300, EPCAM, EPHB2, ERBB2, ERBB4, ERC2, ERI1, ESR2, ESRP2, EVL, EXOC4, EXOC7, EXOSC4, EYA2, EZH1, F13A1, F8, FADS1, FADS3, FAM114A1, FAM120B, FAM184A, FAM50A, FAM78B, FAM89A, FARP1, FARP2, FASTKD2, FAT2, FBRSL1, FBXL18, FBXL7, FBXW7, FGF13, FGF14, FHIT, FILIP1L, FKBP1A, FKBP5, FLVCR2, FMO3, FNTB, FOCAD, FOXP1, FOXP2, FOXP4, FRMD4A, FSTL1, FSTL4, FUBP3, FUT8, FXYD3, FZD8, GAB1, GABRA3, GABRE, GALNT1, GALNT10, GALNT17, GALNT7, GAN, GATAD2A, GCH1, GCN1, GDF15, GDF5, GET1-SH3BGR, GFI1B, GIPR, GNAI2, GNAI3, GNAO1, GNGT1, GOLGA8A, GOLGA8B, GOSR2, GPC1, GPC5, GPR108, GPRC5A, GRID1, GRK5, GRM8, GTF2F1, GTF3C5, GULP1, H3-3B, HAUS4, HBS1L, HDAC4, HECTD4, HECW1, HGS, HLA-B, HMGA1, HNF4A, HNRNPA3, HNRNPK, HOXA9, HOXB3, HOXB4, HOXB7, HOXC4, HOXC5, HOXC6, HOXD1, HOXD3, HPS1, HPSE2, HS3ST3A1, HS3ST4, HS6ST3, HSF2BP, HSP90B1, HTR2C, HUWE1, IARS1, IGF1R, IGF2, IGF2BP2, IHH, IK, IKBKE, IL18RAP, IL1RAPL1, IMMT, INS-IGF2, INTS11, IPO9, IQCJ-SCHIP1, IRAK3, IRF8, ISOC1, ITCH, ITGAL, JAG1, JAG2, JMJD1C, KALRN, KANSL2, KAT2B, KCNIP4, KCNK1, KCNT2, KCTD1, KDM1A, KDM2B, KDM5C, KHSRP, KIAA0930, KIAA1217, KIF15, KIF18B, KIF1B, KIFC3, KIRREL3, KLB, KLF7, KLHL25, KLHL3, KRIT1, KRT15, L2HGDH, L3MBTL4, LAMA5, LAMB3, LAPTM5, LARGE1, LASP1, LCN6, LDLR, LDLRAD3, LDLRAD4, LEMD1, LFNG, LIFR, LILRB4, LIMA1, LIN7A, LMBRD2, LMNB2, LMTK1, LOC124906010, LOC128125814, LONRF1, LPCAT1, LPIN1, LPP, LRMDA, LRP1, LRP1B, LRRC26, LRRC69, LRWD1, LSAMP, LSP1, LYRM4, LYST, MAD1L1, MALL, MAP1B, MAP2K4, MAP7D2, MAPK10, MAPK8IP3, MARF1, MARS1, MAST1, MCAM, MCM7, MCU, MEAF6, MED13L, MED24, MED25, MEGF6, MEGF8, MEIS2, MEST, METAP1, MGA, MGAT4B, MGAT5, MGRN1, MICAL2, MICAL3, MIIP, MISP3, MLLT3, MLLT6, MLPH, MPP7, MRC1, MRE11, MS4A4E, MTMR3, MTPAP, MTUS1, MUC5B, MXD4, MYH6, MYH7, MYH7B, MYH9, MYLIP, MYO1E, MYO5B, MYO5C, MYOM2, MZT2A, NAA25, NAALADL2, NADSYN1, NALF1, NANOS3, NAV1, NAV2, NCOR2, NDE1, NDRG2, NDUFA10, NDUFAF6, NDUFS8, NEFL, NELFA, NELFE, NETO1, NEURL1B, NFATC2, NFATC2IP, NFE2L2, NFYC, NGFR, NHS, NHSL1, NMNAT1, NOL6, NOP56, NOS1AP, NOTCH1, NOTCH3, NPC2, NPIPA1, NR2F2, NRBP2, NRDC, NRXN1, NSMF, NSRP1, NTMT2, NUMA1, NUP210L, NVL, NXF1, ODF2L, OPLAH, OSBP, OSBP2, P4HA2, PABPC1, PACSIN3, PADI3, PANK1, PANK2, PANK3, PATJ, PAX5, PC, PCBD2, PCDH15, PCED1B, PCNX3, PDCD4, PDE2A, PDE4D, PDHX, PDIA5, PER1, PFDN6, PFKFB3, PFKFB4, PFKM, PHC2, PHF2, PHLDB1, PIAS3, PIEZO1, PIEZO2, PIGL, PIGT, PILRB, PIM3, PINK1, PINX1, PISD, PITPNC1, PITPNM2, PKD1, PLCD3, PLCG1, PLCL2, PLD3, PLEC, PLEKHA1, PLEKHJ1, PLEKHM1, PLPP1, PMP22, PNKD, POFUT1, POLG, POLM, POLR1F, POLR2F, POLR3F, POR, POU2F2, PPARGC1B, PPFIA1, PPP2R1A, PPP3CA, PPP6R1, PRDM16, PRIM2, PRKCA, PRKCB, PRKD2, PRKG1, PRMT1, PRRC2A, PSME2, PTBP1, PTK2, PTK2B, PTMA, PTOV1, PTPRJ, PTPRN, PTPRN2, PTRH1, PURB, PYCR2, PYROXD2, QARS1, R3HDM1, RAB11FIP4, RAB3GAP2, RAB40B, RABL6, RAD21, RADX, RALGAPB, RALY, RANGAP1, RAPGEF2, RAPGEFL1, RASSF3, RBBP8, RBFOX1, RBM47, RBMS1, RBPMS2, RCL1, REXO1, RGS19, RGS22, RGS6, RIC8A, RIPK4, RIPOR3, RNF130, RNF170, RNF216, RNF220, RNF5, RNPEP, ROR2, RPL10A, RPL28, RPL8, RPS19, RPS6KA1, RPS6KA2, RPS6KA4, RTCA, RTN1, RTN4R, RUBCN, RUNX3, RUVBL2, RXRA, RYR2, SACK1H, SCARA5, SCD5, SCP2, SCRIB, SCUBE2, SDCCAG8, SEC14L1, SEC24B, SEMA3B, SEMA3F, SEMA4G, SEMA5A, SEMA7A, SEPTIN6, SFRP1, SGCZ, SGIP1, SH2B2, SH3BGR, SH3TC2, SHANK2, SHMT1, SHOC2, SHROOM3, SIDT1, SIPA1, SKA2, SKAP1, SLA, SLC12A3, SLC12A7, SLC12A8, SLC16A3, SLC25A13, SLC25A17, SLC25A21, SLC26A6, SLC35B2, SLC35F3, SLC35F5, SLC39A1, SLC6A16, SLC7A5, SLIT2, SLIT3, SMC1A, SMC4, SNAPC5, SNCB, SND1, SNX8, SON, SORCS2, SOX6, SP4, SPACA6, SPAG16, SPATA13, SPINK8, SPTB, SPTBN5, SREBF1, SREBF2, SRSF2, SSH1, ST3GAL3, ST6GALNAC5, ST7, ST8SIA4, STIM1, STIMATE, STIMATE-MUSTN1, STMN1, STRBP, STRN3, STXBP5L, SUPT3H, SVIL, SYNGAP1, SYT1, SYT12, SYVN1, SZT2, TAF1D, TAF4, TAFA5, TANC1, TANGO2, TAOK1, TARS2, TATDN1, TBC1D17, TBC1D2, TCEANC2, TCIRG1, TECR, TECTB, TEDC2, TENM3, TENM4, TESK1, TIAM2, TIGD1, TLE3, TLN1, TLN2, TMBIM1, TMCC3, TMEM132C, TMEM164, TMEM179B, TMEM181, TMEM187, TMEM232, TMEM245, TMEM258, TMEM39B, TMEM42, TMEM94, TMF1, TNFAIP6, TNFRSF13C, TNFRSF1B, TNIK, TNK2, TNKS, TNPO1, TNS1, TNS2, TOM1, TOMM40L, TONSL, TP63, TPCN1, TPCN2, TPM3, TPRA1, TPST2, TRAF2, TRAPPC14, TRAPPC4, TRIB2, TRIM11, TRIM25, TRIM28, TRIP6, TRMT2A, TRPC6, TRPM1, TRPM3, TRRAP, TTC21A, TTC27, TTF2, TUFM, TUFT1, UBA7, UBAC2, UBTF, UCK2, UCKL1, UGCG, UGT8, UHRF1, ULK3, UMPS, UNC119B, USP15, USP20, VGLL1, VMA12, VMP1, VPS39, VTI1A, VWA5B2, VWA8, WDR1, WDR26, WDR44, WDR46, WDR82, WDR91, WIPI1, WLS, WNT9A, WWP2, XKR6, XXYLT1, YPEL2, YY1, ZBTB20, ZC3H12A, ZCRB1, ZDHHC14, ZFPM1, ZFR, ZNF107, ZNF141, ZNF385B, ZNF653, ZNF710, ZNF766, ZNRF2, ZRANB2, ZSCAN22, ZYX
